Gene lists read by software from the paper's tables and supplementary files (Rummagene). Names were converted to human gene symbols, whatever the organism studied; row order is not kept.

Genes (93): ABHD13, ACVR1B, AKIRIN1, AMD1, ARHGAP18, ARRDC3, ATP1A1, BCL10, BCL3, BCL6, BTBD3, C16orf46, CEACAM1, CEMIP2, CHD1, CLDN1, CSTF2T, DCUN1D3, DDX3X, DDX52, DIMT1, DUSP11, DYRK3, EFNA1, ELAPOR1, ENTPD7, ETF1, ETV6, FHIP1A, FOXP1, GALNT4, GMEB1, GPR75, GSKIP, HELB, HIVEP3, IFNAR1, IFNAR2, IFNGR1, IFNGR2, IL10RB, ITPR3, IVNS1ABP, KDM6B, KIAA1217, KLF10, LPAR6, LYSMD3, MAT2A, MIDN, MPZL3, NCOA7, NFE2L2, NFKB1, NOCT, OAT, OSMR, PCDH1, PNRC1, PPM1B, RASGEF1B, RBM7, RC3H1, RELA, RIPK1, RNF19B, RNF24, SATB1, SEMA4B, SERPINB8, SHB, SLC11A2, SLC12A2, SLC22A23, SLC26A2, SOD2, SRSF7, STAT3, STEAP4, STK40, TEP1, TFAP2C, TGIF1, THBS1, TLNRD1, TMC5, TMEM63A, TNFRSF11A, TNFRSF1A, UTP3, WBP1L, ZBTB24, ZNF878
Column: 12935_2021_1897_MOESM4_ESM.csv--RIN2
Caption: first analyzed the GEO data of prostate cancer cells with or without SOX9 silencing (GSE76**4**)  Additional file 4. List of top 100 co-expressed genes of SOX9 from the TCGA prostate cancer database

Genes (543): A2ML1, ABCC11, ABCC4, ABCC9, ABHD14B, ACOD1, ACOXL, ACSBG1, ACSS1, ACTA2, ACTN3, ACYP1, ADA, ADAD2, ADAMTS16, ADGRF5, ADGRG6, ADGRL3, ADHFE1, ADPRM, ADSS1, AGBL1, AHNAK2, AHSG, AKNAD1, AMER2, ANGPT4, ANKLE1, AP3M2, APOL1, APOL3, ARHGAP39, ARHGDIB, ARHGEF17, ARL5C, ARSL, ART3, ASAH1, ASGR1, ASZ1, ATP11B, ATP13A4, ATP6V0A4, AZGP1, BDKRB1, BDNF, BEX4, BLMH, BRD3OS, BST2, BTBD16, C15orf40, C1QTNF12, C1orf87, C4BPA, C8orf74, CALCR, CAMKV, CASP10, CCDC102A, CCDC102B, CCDC187, CCDC54, CCDC60, CCK, CCNB1IP1, CCND2, CCNJL, CCR3, CCR8, CD19, CD1E, CDCA7L, CDT1, CEACAM4, CELF4, CENPM, CEP68, CER1, CFC1B, CHCT1, CHN2, CHRM4, CHST8, CHSY1, CIMIP2C, CLCA1, CLDN2, CLIP3, COL14A1, COL19A1, COL23A1, COPZ1, CORO2A, CORO2B, CPNE5, CR1L, CRABP1, CRH, CRIP1, CRTAP, CSPG5, CTDSPL, CTF1, CUBN, CXCL12, CXCL3, CXCL5, CXCR1, CXCR6, CYP4B1, CYP4V2, DALRD3, DAW1, DCAF4L2, DCHS1, DEFB125, DENND5A, DGKE, DHRS7C, DLGAP3, DNAAF3, DNALI1, DNASE1L3, DPP10, DPYS, DR1, DRC1, DRP2, DSCAM, DUOXA2, DUSP21, ECHDC3, EFHD1, ELANE, ELAVL3, ELK3, ENAM, ENPEP, ENTHD1, ENTREP1, EPHA8, ERICH3, ERLN, ERP27, ERVFRD-1, ERVMER34-1, ESRRG, ETNPPL, EVC2, FABP5, FAM124A, FAM216A, FAM3D, FANK1, FAT2, FBP2, FCHO1, FERMT1, FEZF2, FGD5, FGF11, FGF19, FGF22, FMO3, FOLR2, FOXB1, FOXO6, FRMD5, FZD7, GABRA3, GABRG2, GABRP, GAREM2, GARIN1A, GARNL3, GARRE1, GATA1, GBGT1, GDA, GHRH, GJB6, GJC1, GLB1L2, GMFG, GNGT2, GOLGA6L2, GOLGA7, GPD1, GPR171, GPR63, GPR75, GRIA3, GSTM4, GTF3C4, GUCA2B, GUCY1A2, GUCY2F, GVQW3, GYS2, GZMB, H1-1, H1-8, H2BC1, HAND2, HAPLN2, HAPLN3, HCAR1, HDAC9, HIP1, HOATZ, HOMER2, HOXA5, HPSE2, HRG, HSD17B2, HSD17B3, HSFX3, IFFO1, IFI44L, IFNA5, IGFBP4, IGSF21, IKBKB, IL12RB2, IL17RD, IL1B, IL5, IL9, IQCF1, IQCF2, IQSEC1, ITGA2, ITGA5, ITPKA, ITPR1, JAM2, JMY, KATNB1, KCNJ1, KCNJ10, KCNJ15, KCNMA1, KCNQ2, KCP, KERA, KIAA1549, KIAA1958, KIRREL1, KLLN, KRT20, KRT222, KRT33B, KRT86, LELP1, LHX1, LIAS, LIM2, LIMCH1, LIPE, LITAF, LOC730098, LPAR4, LRRC17, LRRC34, LYRM7, LYVE1, LZTFL1, MAB21L3, MAGEA6, MAML2, MATR3, MBL2, MCC, MDGA2, MEGF11, METTL9, MIB1, MKNK2, MLIP, MLNR, MMP3, MN1, MND1, MSH4, MUC1, MUC20, MUC7, MUC8, MUSK, MYCBPAP, MYH2, MYH3, MYLK4, MYOT, MYOZ3, NACAD, NANOS2, NCOR2, NEK5, NEURL1B, NEUROD4, NEUROG1, NHLRC2, NID2, NIM1K, NKAIN2, NKPD1, NLRP4, NMUR1, NOA1, NOL4, NPHS1, NRCAM, NRIP3, NRK, NRXN1, NT5C1A, NUTM2B, OCRL, OLA1, OLFM3, OR10H1, OR2B2, OR2W1, OR8G1, PACSIN1, PAK5, PCK1, PCSK1, PCSK2, PDE4A, PDE4B, PDE6C, PDGFC, PDLIM3, PELI3, PERP, PF4, PGAM2, PGLYRP4, PHB2, PIK3C2B, PKP4, PLA2G3, PLAT, PLCB1, PLIN1, PLIN4, PMFBP1, PNPLA1, PODXL, POLD3, POM121L2, POMZP3, POU2AF2, POU2AF3, POU3F4, PPARD, PPM1L, PPP1R35, PPP1R36, PRAMEF10, PRKAR2B, PRKX, PRM1, PRSS54, PRTFDC1, PTGDR2, PTH1R, PTH2R, PTPRJ, PTPRN, PWWP3B, QTRT1, RAB28, RAB8B, RAC2, RAI14, RALGAPA2, RAP1GAP2, RAPSN, RASGEF1B, RASL10A, RBM24, RBMS2, RBMS3, RCC1, RD3, RDH16, REEP6, REPS2, RFX4, RGS7, RHBG, RIBC1, RIBC2, RIN2, RNF39, RNF44, RPL22L1, RS1, S100A3, SALL4, SCML4, SCNN1B, SCP2D1, SDC1, SEC16B, SEC31B, SEMA3F, SEMA5A, SERPINA3, SERPINH1, SERTAD4, SETD1A, SHROOM4, SKP2, SLC10A3, SLC12A3, SLC14A2, SLC16A10, SLC16A5, SLC17A6, SLC19A3, SLC23A1, SLC24A2, SLC25A39, SLC25A43, SLC27A1, SLC2A4, SLC35F2, SLC44A1, SLC4A8, SLC5A12, SLC6A12, SLC6A18, SLC6A20, SLC7A1, SLC7A10, SLITRK1, SMCO4, SMPX, SNAI3, SNAP25, SNX20, SORCS3, SOX17, SOX9, SPACA4, SPACA7, SPARC, SPATA6, SPATA6L, SPATS1, SPCS3, SPEF1, SPINK7, SPMIP2, SPP2, SPPL2C, SPZ1, SRD5A3, SRY, SSBP3, ST6GALNAC4, STK32B, SV2C, SYCP2L, TAF4B, TAFA4, TAS1R2, TAS2R1, TAS2R19, TBC1D25, TBPL1, TBX6, TCF20, TEKT2, TEKT5, TESC, TESMIN, TEX15, TEX47, TGM1, THAP2, THBS2, THSD7B, TIFA, TINAG, TMEM130, TMEM196, TMEM217, TMEM238, TMEM238L, TMEM272, TMEM50B, TMEM67, TMOD2, TNFRSF10C, TNFRSF11A, TNFRSF19, TNFSF10, TNFSF15, TNNT3, TOX3, TRAF1, TRARG1, TREM2, TRH, TRHR, TRIM54, TRIM55, TRIM9, TSHB, TSHR, TSPAN32, TSPAN4, TUB, TWIST1, UBAP2, UPB1, USP26, VIPR2, VIT, VN1R4, VNN1, VSIG10L, WBP2NL, WDR49, WNT16, WNT2, WNT8B, ZBP1, ZC3H12B, ZC3HAV1L, ZFPM2, ZNF213, ZNF251, ZNF282, ZNF496, ZNF536, ZP1
Column: 12935_2021_1897_MOESM3_ESM.csv--IFNK
Caption: up-regulated and 709 genes were down-regulated after SOX9 was silenced (Fig. 5a; Additional file **3**)  Additional file 3. List of 709 down-regulated genes in SOX9 silenced prostate cancer cells

Paper: PMC8017762
